Paper: PMC12442653
Source: Rummagene, which extracts columns of genes from supplementary tables. Genes are given as human symbols even where the study used another organism, and not in the table's order.

Column: ADVS-12-e00963-s001.docx-2-Unnamed_0
Genes (6): BAX, CREM, GAPDH, KAT2A, KAT8, PFKM
